Paper: PMC12890621 (part 1 of 2)
Gene lists read by software from the paper's tables and supplementary files (Rummagene). Names were converted to human gene symbols, whatever the organism studied; row order is not kept.

Column: Table1.xlsx-MEred-ACAP3
Genes (1053): PHF1 SLC35C1 TP53 SETD2 UCKL1 GMEB2 ZNF600 MTF1 SPPL2B DAG1 GNS TESK1 CIZ1 ATG4B C19orf47 TIRAP IQCN JMJD7-PLA2G4B WIPF2 TAS1R3 CRIM1 CLCN6 CALCOCO2 PDXDC1 SEC31B BGN CABLES2 ANKFY1 DAB2IP FZR1 ITGA3 COG1 TCHP LDB1 NUMA1 SGSH MAPRE3 FLYWCH1 PLEKHG1 AP1B1 GORASP1 ZNFX1 WDR24 TMCO4 LPIN2 ATF7IP PER2 DLG5 MAPKBP1 INPPL1 TUT1 DDA1 NOMO1 C1orf115 CDK16 MBD6 TSC1 SUGP2 STK24 COQ8B RUFY1 GRAMD4 RPRD2 DDX42 CNOT3 SMG5 U2AF2 TINF2 RAB7A ARHGAP17 PXK SUPT6H ZNF703 BICRA STRA6 STX1A GALT CHTF8 PCDHGB5 DVL2 PRMT2IP SBNO2 RNF31 ARRDC1 AMIGO3 TMUB2 EFHD1 ZNF746 XRCC1 SIN3A DDX51 SRCAP SUPT5H FAM193A TNS4 IGF2BP2 SBF2 MCC HCFC1 WDR47 CXorf38 NSD1 ZNF335 INTS1 ARHGEF12 TMEM185A SLC4A2 ATN1 ACTN4 PTGFRN USP36 SETD1A SLC38A12 NADSYN1 WDR6 EXTL1 PRPF8 C8orf58 MTG2 STBD1 NUP188 FTO GLYR1 ZNF331 PBXIP1 RFX1 TBC1D13 PPL REXO1 CEP295NL SETD5 WIZ VPS35L SIN3B DGCR8 RRBP1 CHD8 TEAD3 KMT2D VPS39 ARIH2 FBRS NDEL1 MYO5B RANBP10 LETMD1 TTC31 DHX8 STK11IP PLEKHG6 ANKRD40 CEP104 LMAN2L FLII CXXC1 LTBP3 MEF2D AMBRA1 EPS8L2 CSF1R ZFTRAF1 EP300 ZNF875 UBE2V1 ARPC4-TTLL3 FBXW8 GON4L RAF1 OR2A7 DBNL TNS3 PUM1 WBP11 CKAP5 D2HGDH HGS BLTP2 VPS8 DDX39B TMEM214 MBD1 ARHGEF5 MED24 TMEM175 FAM168B RAB11FIP1 DROSHA CRY2 THBD SCAF4 INTS11 RGP1 SEMA3F FOXP4 EPS15L1 KHSRP CASP2 SBF1 C16orf86 LUC7L RAPGEF2 PLEKHG3 PCGF3 PFKL SH3TC1 TAOK2 PCDHGA10 SNRNP200 MIEF1 TUBG2 CAMTA2 DOCK1 DNAJC14 TRRAP SCAF1 TMEM94 NLK DDR1 EEIG2 ALX3 CLEC16A UBE3B MUC1 STX4 SLC9A1 NXF1 INSR RNF40 KANSL3 CIC SYNPO KXD1 GOLGA2 RAVER1 MGRN1 COPS7B SPACA6 GAS7 SYNE2 PHF13 RANBP3 SF3A2 MMS19 ZNF623 TRPC4AP SLC23A2 RNF26 GDPD5 RBBP8NL EIF4ENIF1 LTB4R2 PDCD6IP CUL7 STK35 ZNF580 TTI1 ACO2 TLN1 CDC42BPB ADAMTSL4 SRGAP2 DIDO1 NFE2L1 IRS2 SLC44A2 PRDM15 RNF38 TNFRSF6B PI4KB WDR90 SNRNP70 PATL1 UPK2 TM9SF4 E4F1 TBC1D22A DERPC CREB3L2 ALG12 ARHGAP30 TMEM43 PPP6R2 SPG7 BCORL1 ATG9A ABCF3 YTHDF1 LTBR IPO13 USP43 SFSWAP R3HDM2 SH2B1 SP2 ATF6B EML1 SPHK2 ZBTB4 EHMT1 ARID1A RELA SF3B2 ZNF628 LY6G5B ZNF646 CNOT11 DNMBP MLLT6 ZNF263 TREM1 ZNF384 CYB5D2 TAF4 LPGAT1 TXLNA NUP98 EPB41L2 ZKSCAN8 SLCO2B1 GBGT1 PHF21A TSC22D4 ZC3H4 MAN2C1 NPIPB5 DAXX CENPT DRD4 BCL6 NUP214 ARHGAP21 UNC13D TRIP10 PPP1R13L MOGS TMC4 CHD2 POMT2 GARRE1 TPP1 CLCN7 ITPRIPL2 PACSIN2 SF3A1 WDR86 KIAA0319L CANX HEMK1 KDM6B RTEL1 LSM14B EIF2B5 MADD WASHC1 CCDC57 AKAP17A CCDC93 TBCD PGS1 NPIPA9 CCDC200 SCAMP4 CLN3 SPEN CAMK2G AP3D1 ZNF319 YY1AP1 AKAP8L PLXNB2 CLASRP MFN2 PI4KA NCOR1 LRRC37A3 KDM4A TRIM68 MECP2 BANP BTD NCSTN ZNF672 SLC6A6 DNAJC4 GTF3C1 ADCY6 FBXL8 ZC3H18 DIAPH2 SLC35A4 ATP13A1 TEX261 TRIM29 CHD4 CRTC3 GGA1 DNAH1 SMPD1 ZNF574 PHC1 MEPCE FKRP USP21 FBXW2 ZER1 EFTUD2 KDM4B CTNND1 CCDC85C KDM3B CTAGE4 POLG DHX38 ADAR BPTF PHF12 C6orf47 CLASP1 PAPPA NFRKB TFAP2A GBF1 DDB1 HNRNPL MFHAS1 ANKRD27 PLXNA3 MINK1 UVSSA SERPINB9 DLST NPIPB12 GRN FES ZNF609 TMEM63B ZNF598 LRIG2 MED12 ODAD3 TSNAXIP1 POLL TRAF3 RALGAPA2 SRRM1 ABHD4 PRUNE1 GPR107 MNT RDH13 HDAC6 DGLUCY SETD1B ACTR1A DGKA EP400 RUBCN WNT2B BRPF1 IRF2BP2 MEN1 DIP2A ZNF362 AGAP4 HERPUD1 LZTR1 CD99L2 TMEM131 SEC16A KMT2B UNK XPC CRTC2 IP6K1 MTUS1 TRMT10B ELL MROH8 CNNM4 GAB2 RUSF1 FLCN ABI3BP OSBPL2 FBXW5 KCTD21 ZNF436 CC2D1B COG4 ALPK1 SMPD4 MTMR4 TULP3 FAM120B RAPGEF3 GRIPAP1 TMEM213 PTOV1 PHKA2 DPP9 ARSA SLC22A17 UBR4 DLGAP4 ZFYVE21 ZNF512B ABHD16B DTX2 CCDC183 AP1G2 TLE3 OTUD5 SLC29A3 SPATA2 TBC1D14 SLC12A4 DDX23 MCM3AP WWP2 ZNF592 VPS51 ACBD4 MAST2 TERF2 N4BP1 ANKZF1 BMF ZNF687 GSE1 DNASE1L2 SIRT3 DVL3 AKAP8 SYDE1 SMARCD2 HECTD3 CNKSR1 ATXN7L2 PRKAB1 RNF214 POLDIP3 TPR EXOSC10 NPIPB3 TJAP1 ZNF282 RHOB THRAP3 PTBP1 ALDH3B2 LRRC8A ASB16 CD14 PRICKLE3 DOT1L MAN2A2 CYP26B1 BRD8 USP19 FEM1A SIDT2 PCNX3 PAK4 RASSF7 NOMO2 RNF4 EIF4G1 HUWE1 SLC9A8 SHB NCOA5 SMARCB1 SNX1 CLK2 TTLL3 ATG2A CPSF7 NAGA MAMDC4 TMEM127 TTLL4 MUS81 EXOC3 CERS2 RALGDS ANKHD1-EIF4EBP3 SMG7 COPG1 BIN3 ELMOD3 PACS1 LCAT GPATCH8 KIFC2 PRMT2 QRICH1 EIF4H NEK9 ATXN2L SSH3 PRRC2B IGHMBP2 ATP6V0A1 TPCN1 SART3 SKIC2 HNRNPUL2 ENGASE RBM15B EZH1 HEXD RAB8A XRCC3 RBM5 KLHL22 MAPKAP1 HECTD4 AP5B1 KHNYN SMARCC2 SAFB WDR33 TSC22D2 DHX16 TMEM184A PRKCD ZBTB7B EPAS1 FHIP1B CALCOCO1 CDC42EP4 ZDHHC5 ZNF692 USP20 NPIPB4 DCAF5 MED29 ACSS2 COL7A1 CTCF C20orf204 CNOT12 COLEC12 PPP6R1 DAZAP1 PCIF1 CCDC120 ABCD1 ATF7-NPFF TPTEP2-CSNK1E RAPGEF1 PNPLA2 DENND2B ARHGEF11 SEMA6A ELMO2 NPIPB13 ENTREP3 CARS2 STIM1 TAF1C TUG1 APOM GAA FMNL1 KMT2E RHBDF1 KLC1 ARFGAP1 PARP6 FBH1 VPS9D1 ASIC3 APBB3 MED22 SNAPC4 SCARB1 RBMS2 TRIM62 ZMYM4 GNPDA1 YJEFN3 ZNF514 CARD14 SAP130 PALM2AKAP2 PIGG C4A ERCC3 CTC1 DAPK1 ABCB6 SIK3 MLX TUBGCP6 PLEKHM1 RNF167 CREBBP SPECC1L HERC2 MICAL1 PLEKHA7 GAK CRAMP1 PPRC1 PARN AGO1 CELF6 C1S WDTC1 POM121C GOLGB1 ERBB2 CUL9 PPP1R3B SRPRA PROSER1 ARHGEF35 SCAMP2 PLCB3 STRIP1 DNAJC11 BMP1 BAIAP2 RNF213 ZNF740 LRRC41 AP2A2 CTDP1 P2RY2 DPF2 SRSF4 WBP1L PRKDC UBA1 BAG6 HOOK2 FKBP15 CORO7 KAT5 CACNB3 TECPR2 FAM156A RIPK3 SREBF1 EWSR1 PLA2G4B SYMPK SRRM2 VPS11 IGSF3 MED25 MPRIP SP1 GABRE CLDN9 ZNF341 CTDSP1 DENND4B ANKRD17 GANAB GLIS2 NCOA6 GTPBP1 NDOR1 JUP ALKBH5 TNPO2 ILF3 PCDHGA11 ERICH1 GLG1 KDM2A RAB5B PIK3C2B NAA40 GTF3C2 SERINC3 CHERP DHX34 BRD1 BRD2 MKNK2 SEMA4B RNF10 ANXA11 DLX6 PCNT WHAMM ABCD4 RBCK1 CDC42BPG DOCK8 HNRNPUL1 MAP2K7 EXOC7 LARP1 ZNF398 PER1 TMEM248 CCDC97 ARNT ACLY MARK2 CLK3 KLHL18 PBX2 CPT1B SF3B4 PRPF40B HAUS7 AKT3 TNIP1 VAC14 CAD TAF6 CACTIN CBLN3 PPP5C TEPSIN FLT4 GATAD2A PINK1 XPO6 CCAR2 WNK1 RETREG2 PPP1R10 HERPUD2 IDS ZZEF1 TFE3 KLC4 STOM VMAC SH3BP1 SH3BP5L CNTROB POGZ FIZ1 MAU2 MTOR CSNK1D MBOAT7 CABIN1 UPF1 SMURF1 DIS3L2 USP22 LPIN3 UBAP2L CTBP1 SYVN1 KIAA1549 CASC3 RBM6 CBFA2T2 EGFR NT5DC3 PTPN23 SCAP EDC4 SLC10A3 FZD1 CAPRIN1 SH3BP2 ZFYVE26 TFIP11 FCSK ZDHHC16 ANAPC2 ZC3H3 BAZ2A SF1 PTDSS2 EHBP1L1 DXO ACIN1 PPME1 CLCF1 METTL17 ZFAND3 RNF44 CDK9 LMTK2 INO80 AGAP1 NDST2 SAFB2 SAMD4B SLC16A3 BBS1 MED15 ZNF276 ZC3H12A NEURL4 ZNF142 POM121 PHRF1 MCOLN1 PLD3 RECQL5 PSMD3 ETV3 PPP1R12C DIAPH1 ATP9B TBC1D20 ATF7 FAM47E-STBD1 NFATC3 EMD MACF1 ITPRIP ZNF76 CIDEB DYNC1H1 PRDM8 FAM193B ULK1 PCDHGB4 ZBTB17 TMEM138 RMND5A GGA3 BCL9L IKBKB CEL PDPR TCOF1 KBTBD4 CPZ PRRC2C C4B WDR45B SUSD6 CASTOR2 CCNL2 SLC8B1 CLIP2 NPLOC4 MAML1 RGL2 ANKHD1 GSK3B MAP1S BAZ1B BICD2 PEDS1-UBE2V1 BRPF3 GNA11 CAPN10 MICU1 YLPM1 PRDM2 BCKDK FAF2 GM2A SF3B3 MZF1 PILRB PDGFB PHF2 KDM5B CORO7-PAM16 VPS52 FHIP2B PHF8 MBTPS1 LRCH4 TNRC6A ARID1B AKT2 MTA1 TMBIM1 BRD3 EMC1 KRABD3 C22orf39 PSEN1 DAGLB ATXN2 HID1 GIGYF1 CLDN15 CLPTM1 STRN4 GBA2 SZT2 ADAT3 VPS16 SKI SIRT2 LATS2 L3MBTL2 RBM10 MORC2 DNASE1 PLEKHM2 AAR2 GATA2 DLX3 TGFB1 ATXN7L3 DCAKD SLC35H1 NFYC SRRT RNPEPL1 SMARCD1 PRRC2A SNX29 CTNS ANKRD13D BOD1L1 CAMSAP3 TSC2 ZSWIM8 CNOT1 NOMO3 JCAD ANKLE2 WDFY2 NPC1 PROSER3 PHLPP1 ZNF317 BAP1 MAEA NPIPA1 SLC2A1 CTNNA1 DCTN1 CCDC127 KANSL1 LMTK1 SLC16A8 SOX13 PRKD2 GPR78 MKRN2 SLC16A5 MROH1 PAN2 MTMR3 EPB41L4A C19orf44 SEC24C LENG8 CHD3 GBA1 PLEC SETDB1

Column: Table1.xlsx-MEpurple-MXRA8
Genes (556): TMEM250 TLNRD1 SCO2 NAALAD2 GIT2 PPP2R5D BICRAL QNG1 NUMBL ARHGDIA RIC8A JAM2 MTMR2 POFUT1 MKNK1 CTSA LPP UNC93B1 NRBP2 SHKBP1 ITGB1BP1 ANKRD23 SDK1 LHFPL6 PRCP SLC75A1 SLC2A3 TOM1L2 CHI3L1 SCD5 AGPAT1 ABCA2 LMF1 SRC SIGIRR PHC2 MVB12A TMEM51 NOC4L RADIL ANXA8 RASA4 OPTN TSPAN12 KLHDC4 MIER2 TNK2 PRRX2 OBSL1 A4GALT MLXIP FLNA MYH9 TSKU TNFRSF11B RTL8A ZNF566 TCF3 EPPK1 FOCAD IFT140 TWF2 GOLIM4 ALKAL2 PCYOX1L CMTM7 IFT122 RPS6KA3 EIF2AK2 CEP192 EEF2K MEF2A FXYD1 IGF2R C14orf93 CHD6 PHKB HSPA2 ZNF41 MYOF ARHGEF1 GSPT2 SYNPO2 MAPK1 CYB5R3 DGAT1 ASAP2 CYGB PRR16 SAP30L LAMB4 KMT2A DENND11 ZBTB16 PCYT1A KIAA0753 RASL10B NECAP2 TMC6 COL4A2 DLL1 SPARC EIF4G3 RTL6 TGFB3 FADS3 ATP2A2 PLSCR3 TMEM185B MXD4 BMP2 SHISA5 ZNF70 TLE1 PACS2 ZNF100 SLC46A3 GATA6 UHRF2 RAB23 RBBP9 TSPAN14 ARHGAP33 LAT IL18R1 PNPLA6 ELP1 CHMP1A BMP2K BTBD2 PTGER4 CDC42EP5 STAT6 RTL8C VCL AKNA TIGD5 BCOR CPQ DEF8 POMT1 AXIN2 PIK3IP1 TRIM35 VAT1 EXOC4 COL5A1 FAM222B STK17B DKK3 FBXO46 TCEAL3 CAPN2 AJM1 NAGPA POFUT4 DNAJC5 PAK2 JADE2 PLXDC2 TIMP1 APOE CHTF18 CDIPT CAPNS1 MPST CFH ITM2C COLGALT1 NFAM1 SLC25A29 SYT17 STIM2 IZUMO4 MTDH TSHZ3 NPIPA8 RANBP3L PDGFA SYCP2 TPM2 RNF215 HIP1R RBPMS HIP1 WNT6 EHMT2 IGFBP3 HEG1 HLA-F MAPKAPK2 PHACTR4 NIPAL2 PLEKHG5 GALNT4 RHOT2 SDC3 FAAP100 PRCD HLA-C IFIT1 GGT7 CDC42EP3 YPEL3 PWWP3A SRPX2 MSRA SNX21 PPFIBP1 STK38 RALGPS2 HSD11B1L GLMP ANXA8L1 FSIP1 ABHD2 CYBRD1 NCOR2 ZBTB20 STXBP2 PARD3B MVP TTYH3 FBXO21 MBNL1 CFLAR CHKB HLA-A HERC3 NFATC1 RARA LMF2 SMTN HGSNAT SNX33 RASSF1 PDLIM7 PLPPR2 SPNS2 ZFP36 MIB2 TSNARE1 MGAT4B ANKS3 GALNS TK2 CNPY4 PTPN18 NRM ELAVL1 CDC42EP1 PLS3 ZNF334 MYO9B SERPINH1 RCC2 PITPNC1 CXCL12 ZC3HAV1 ITPR2 SLIT3 LASP1NB DNAAF9 FBXO16 ID4 CDH6 LRIG1 AP4M1 B4GALT5 MRTFA VASN IQSEC1 DCBLD1 SVIL GAS1 NPIPA7 STK25 SELP TMEM50B S100A16 ORAI2 GIT1 ACOT9 HLA-E KDM2B LOXL2 BCL9 TSPAN9 BMPER PLA2G2A ACVR1B NCKAP5L ZNF25 ZBTB48 MYO10 COL11A1 ZYX STX2 TRAF5 HS1BP3 PPP1R18 CSNK1G1 ACD RTL1 ST8SIA4 DDIT4 PDGFC KIFAP3 REC8 ITSN2 SELENOW ZNF512 BATF3 NHLRC3 KCNK6 ZBTB47 MX1 AMOTL2 KCTD20 LRRN1 POU6F1 ARHGAP1 EDNRB ADAM15 RAB43 EMILIN2 CCDC92 FN3K DALRD3 ARV1 CRISPLD2 ARRDC2 ZNF318 ACAD10 MFGE8 TRIL TNRC6B SORBS3 TRIP6 ZNF629 PSKH1 HDAC10 GLI4 IGF2 PKN1 CXCL16 BAMBI FBXL6 ZFP36L2 ZMYM3 SAMD4A RHOBTB2 ZNF346 ARL2BP MAN1A1 MDC1 SERPINB6 SNN CSTF2T EGLN1 FHL3 PTCH1 ZACN NT5DC2 AP5Z1 BRF1 OSBPL10 AMPD2 NUP62 ITGA1 BCAS3 PHLDA1 ZDHHC8 GALNT15 CHST14 NLGN2 TACC1 MON1B TRANK1 IFIH1 ZNF641 H6PD FAS FERMT2 MMP9 NACC2 HLA-B ZNF37A ZNF358 CLU ADO CROCC NAB1 ZFHX3 SMAP2 TSC22D3 ITPR3 TM2D2 TBCEL IRF9 KCNK7 PTPRU INS-IGF2 SLF2 DPP7 SACK1H FAM219B ZDHHC7 ACTA2 NPRL3 TCIRG1 ME3 CCPG1 MAN1B1 MAVS ADAMTS14 SARM1 ECE1 ZC3HAV1L RGS12 CAV2 PFKFB3 USP51 PER3 IL13RA1 IGFBP7 GPR37 TMEM129 CDV3 PANO1 STAT3 TICAM1 SAMD9 NONO ELMO3 ABHD14B OXA1L LSR ENC1 IFI35 WASF2 AMT AFAP1L1 KCNMB3 SYNGAP1 FBXO48 CETP MOB1A SLC46A1 XYLT2 PPP1R3C EME2 BORCS6 KLF7 MYO18A ANTXR2 ARHGEF25 IFT54 SLC38A10 RNF187 CRTAP C11orf96 DPP4 CNTNAP3B MYL9 NCDN SLC25A13 THEM4 PRR12 PNMA1 FADS1 JAK1 TECPR1 STC2 CSK ZNF74 NCOA1 CLDN22 TMEM240 ZNF395 FKBP7 WTIP PIP5K1C TRIM56 ADAMTS7 GAS2L1 FNBP1 TCF7L1 KLF11 CPT1A ZKSCAN1 MAGED2 AQP1 TNFRSF21 ARAP1 PIGM KATNB1 FAM234A IRAG1 CCDC80 MAN2B1 FGF2 KLF9 CSNK1G2 MAP4 SDCCAG8 GNB1 DSTYK SLC15A4 CCDC61 SPSB1 EXD2 TAGLN PLSCR1 RGS16 FOXN3 RAB34 SEMA4D VPS26B OAF ARHGEF10 HSPB6 S1PR4 CSNK1G3 EFEMP2 RASA4B JAK3 MAZ ZDHHC3 FLYWCH2 ROCK1 RNF216 GOLM2 FNIP2 PCSK7 CTTN ELOVL2 PPARA MAP3K1 BTN3A1 SNTB2 RGL3 ACTR1B GSTT2B THBS1 CS DGCR2 AP2B1 ILK GLB1L CYFIP1 HIC2 RASSF3 SLC2A4RG IGFBP2 FANCF

Column: Table1.xlsx-MEbrown-RNF207
Genes (1704): PIBF1 SENP6 STARD4 SUMO4 MARCHF6 RLIM YME1L1 SDE2 MLLT10 SLC45A4 CD164 HDAC9 TRNT1 TULP4 H3C15 WASHC2C ZNF333 ARMC8 ARID2 OXSR1 ARHGAP12 EYA3 STX17 SUDS3 CDC42SE1 RBSN WDR26 RPS6KC1 WDR20 SOCS7 ESCO1 RCAN3 DERL3 STYX SMG8 BBX AK9 THUMPD3 ACTL10 PHETA1 LRCH3 ZNF638 PCF11 TFCP2 THSD7A RAB2A NAPG ABHD18 BTBD7 MTX3 TMEM184C COPB2 RNF2 ADAMTS3 CSNK2A1 RC3H1 ATAD1 CRBN ZNF845 COG3 ZNF808 STK38L CDC5L RLF NCAPD2 ZNF451 BTBD8 ZNF548 RIMKLB SECISBP2 PTCD3 SAXO6 PTTG1IP GRAMD1C RNMT NLRP10 ZNF148 SLAIN2 ZNF706 VAV3 SYNCRIP SHPK SNX9 NPIPB2 ZNF550 CNOT7 M6PR DYNC1LI2 SELENOI PTER STARD8 STRIP2 ZNF655 CSRNP1 ZNF525 APOB ZNF211 SLC6A12 NUP58 ATP6V1C1 CDYL EIF3C SESN1 PURB LUC7L2 BACE2 METTL6 TMEM260 HELZ DCUN1D3 IPO8 TBC1D23 OTUD3 GALNT10 PRPF39 ORC4 ZNRF2 STON1-GTF2A1L ZFP3 COMMD3-BMI1 ELP2 CLOCK ZC3H7A WDR48 KDM4C TRIM6-TRIM34 SS18L1 USP49 TEX10 CLTC TBC1D22B SLC11A2 SLC25A32 SLK VPS26C CREBRF ZNF160 NRAS GOLPH3 UBA6 TSPYL4 SCYL2 CENPC TP53INP1 BAG5 CEBPZ MOXD1 MTMR7 ZNF626 PPP3CB TJP2 PSME3IP1 ARB2A NFX1 NUS1 SCYL3 ACKR2 ZNF418 LPIN1 PTAR1 RNGTT PCMTD1 CDHR5 LSM14A C1GALT1 FBXO11 GAPVD1 MTNAP1 ERMAP LARP4B LEPR WSB1 TBC1D2B ERBB3 RALGAPB R3HCC1L NR1D2 SUCLA2 ELOA MON2 PRKAR1A FGFR1OP2 NECTIN4 CDC42 ATP7A RNF6 G2E3 GFOD2 KMT5B TOP2B RSRP1 DAAM1 H3C14 RASA2 SOHLH2 EXOC5 RIOK1 ZMYM6 DCLRE1A CLC PIGB PARD6B ERRFI1 HOOK1 ZNF888 RMP64 USP16 KMT2C GZF1 UBAP1 SIRT1 GMCL1 ZNF518B SH3YL1 FRA10AC1 CYB561D1 C12orf76 PPP2R3A STAMBP TFG MTPN ACSL4 ZNF146 SMIM5 TTC33 USO1 CASP8AP2 RELCH NRK NAA30 MSH4 OPA1 XPNPEP3 CAPN7 SPDYA RNF103-CHMP3 HARBI1 RBM26 PIAS1 TMEM161B SLC71A1 PRRC1 DPP8 ZNF234 ZBTB6 EMSY ADNP TRAPPC6B TSLIG3A PEX1 CCDC47 TLR3 DESI1 PIP4K2A TEP1 PLEKHA1 TRPM7 XPO1 H2BC18 GGN NPEPPS MAPK1IP1L ZSCAN4 CLK1 UFM1 C2orf72 POC5 BNIP2 YWHAG ZNF180 TRIM23 RAB18 TENT2 TUBGCP4 TBC1D8 ZNF292 QKI SPIN1 ZNF484 TRMT10A UBR3 PPM1B WWP1 C1orf198 NDFIP2 MYNN METTL22 ETV4 ZNF227 SLC27A6 PAXIP1 CACUL1 ROCK2 TAS2R4 PRRG4 C10orf88 PDIK1L PPP3CC HDAC2 FASTKD5 XCL1 DNM1L BLTP3B NAA35 ZC3H6 RPRD1A ASDURF CECR2 TIMM10B ZNF585B LACC1 ZCWPW2 AMD1 PRLR RAB5A NFYA ZNF441 KIN ATF6 GPATCH2L TSSK4 LIN7C VPS50 LATS1 PHIP DMXL2 CPD ZBTB44 ARMH3 ZNF433 SDAD1 VPS13C MFN1 PANK3 UBR2 GK5 CTAGE6 FAM76B UBA5 LRRC1 IGSF9 RIPK1 DMTF1 WDR11 ETNK1 LMBRD1 YY1 KHDC4 ZNF407 G3BP2 MARCHF5 CTAGE15 CCDC171 ERAP1 RBM47 POLR2M ZNF254 SOCS5 CCDC186 PCMTD2 USP38 EPC2 AGFG1 STX7 WASL ARMC1 NAPSA LYST VMA21 ADORA2A PTPRG BTN2A1 BTBD10 ADAT1 PPP6R3 GASK1A CAMSAP2 HSDL2 GFM1 TANK NAMPT KLF4 LNX2 ZFYVE1 FBXO3 MGA ST13 VCPKMT ZNF8 CLASP2 MBNL3 TRAK2 FAM184B PKIA ZNF700 ASCC3 DDX6 LIMS3 IKZF4 VGLL3 RNF217 RANBP2 PPWD1 SAR1B RBBP5 RBM18 ZNF587 BCLAF1 AQR REST AP5M1 GTF3C3 HAUS3 CMYA5 LEMD3 CFAP263 RIOK3 ZNF320 KPNA3 STXBP3 CLDND1 KIF3A PARP11 ECPAS RBM41 TTC14 SPAST RNF169 PTPN3 ZZZ3 HMG20A PDS5B KRABD1 SYT1 ANKRD52 RAB3GAP1 STRADB MAP3K7 WAC GSPT1 MSRB1 STAM2 HES2 TIA1 SRP72 GBP3 ZNF134 SLC36A4 ZNF236 CYP8B1 TAF2 PLCL2 N4BP2 NEBL ZNF460 TFAP2C ERI2 ZYG11B ZNF141 ZC3H8 TMEM39A PIKFYVE PIGL ANXA4 BCL2L2 ATP6V1B2 ZNF280C ZFC3H1 NBR1 USP33 LYPLA1 SLC30A1 OCIAD1 PPIL4 TBP SNX14 PLEKHA8 ASB7 KPNA4 MAP3K8 ZFP62 ZDHHC2 VAPB UFL1 DPH6 AFTPH DCUN1D2 WDR89 FMC1-LUC7L2 ANKRD13A BLTP3A MFSD8 TM9SF3 NAA50 GBP2 MIER3 ZNF737 LYSMD3 ZNF397 VPS45 PHTF2 DNAJA2 PCNP CHD9 GDAP2 PPP4R2 MBD5 CASD1 AFDN MAPKAPK5 DCTN4 BRAF CD2AP CREBZF RINT1 COX11 PTRH2 HNRNPR PPP4R3A AMN1 PBRM1 PPIP5K2 CAB39 PARG HOOK3 FMR1 CPSF2 BLZF1 SMARCA5 DCAF17 RMND1 TOR1A UBAP1L MFSD6 ZMYND11 SP140L CHAD MALT1 PAPOLA ANKMY1 ZNF594 FMN1 AP3M1 DNHD1 GPALPP1 ITFG1 UBE4A RFWD3 EIF3CL RBM7 ZDHHC6 STAG3 PRPF3 MAST4 SNRNP48 ZNF417 YTHDC2 SPAG4 CARF SLC28A1 C2orf42 HACD3 ZFP91 PPP1R21 NUP133 DERL1 NOP9 FHIP2A SPCS3 SEC63 KIAA0232 DYNLT4 GPATCH2 PLIN2 PDE12 RAB11FIP2 AUTS2 GOLT1B GNA13 ARIH1 ZNF654 NUP160 COBLL1 POGK PFN2 ZBTB21 PUM2 EFR3A BTRC DIP2B ARAP2 VXN HIPK1 RGPD2 ORC3 NBPF19 ZNF770 U2SURP LTN1 PBLD SCCPDH CDK13 PVRIG MDM4 LRRC8E CERT1 AKIRIN1 CDK12 ZDHHC13 CLMN PAN3 ING3 RBM12B ZNF761 RRN3 JRKL RUFY2 CCL28 RABGAP1 CHORDC1 SPOPL HECA OTUD7B BCO2 GPD2 NAA25 PPP1R15A CGGBP1 CDC73 MORC3 SENP7 SPRTN DNAJC13 CELF1 ZNF749 PPIL2 OTULIN SNX4 TMED7 NFKBIZ ATG14 AEBP2 INPP5D ABL2 TBC1D15 TAF1B MTFR1 FBXO9 ICE1 LRRN2 GRHL2 ZNF529 PLEKHH2 KAT2B TIAL1 FAM91A1 ZMYM2 C18orf54 LIG3 GDE1 ARRDC3 EDEM3 SREK1 MAT2A KBTBD2 GREP1 PHF10 GNPAT RIMOC1 FIGN KDM5A EPG5 LIN54 TMEM87B AREL1 CD46 PRR14L ZNF518A ZNF568 ZNF778 FAM107B SRP54 HELQ CCSAP PABIR1 TASOR2 VEZF1 MFAP3L TOPORS SHANK2 FGD6 TMPRSS11F EXOC2 ZBTB26 NXT2 ZHX1 MIER1 ZBTB11 UTP14C PCDH11X UBN2 C5orf15 RPRD1B ZSCAN30 ASAP1 SMYD4 ABRAXAS2 CHD1 CCNT1 ECD RBBP4 USP47 MSANTD2 IGF2BP3 ASB3 ATP1A1 BIRC6 ZBTB5 KCTD7 BECN1 RMI1 B3GNT3 HBP1 SLC38A1 CD47 MCM8 P2RX2 ATP11C LITAF SUZ12 WDR27 ZNF800 USP14 HIF1A RAP1B RO60 ZNF326 RNF19A STX16 ARGLU1 SOS1 ACOXL LIFR ZBTB37 LHX4 KIF27 ZBTB41 ZNF621 ALG10 NUDCD1 PPAT MTERF2 CFAP418 GPBP1L1 PRP4K ITSN1 USP3 SBNO1 RAPGEF6 EFCAB10 ORC2 TAF1 ZNF283 DNAJA3 WASHC4 NUFIP2 LAMTOR3 BTAF1 CLCN5 ATOSA ZNF558 DCAF8 FAM120AOS TRIM33 SMIM13 TUT4 CUL4A TCEA1 TEX22 SUPT20H MYCBP2 IDE INTS4 DHX36 TAOK1 BCAR3 BDP1 ARL8B COG5 ZBTB34 ZNF347 TRAPPC11 OCLN DDX60 ARHGAP5 ATAD2B HNRNPH1 LONRF1 TET2 USP50 DNAJC16 PIGN MRPL42 TMEM164 XRN1 RPS6KA5 ZNF814 EPM2AIP1 INVS TMTC3 GXYLT2 KAT6A PRRG1 PLAG1 MOSMO ATL2 TRIB1 C21orf91 WDR88 KLHL28 TARDBP AHCTF1 DONSON NCOA4 USP15 MASTL DPYD PAFAH1B2 SEC24A USP34 ALG11 AGO2 ZNF772 TRIM6 SLC22A4 VPS54 PCM1 RIF1 GPRASP2 CLCN3 RAB33B CPSF6 RNF123 FBXO25 MMGT1 TSGA10 ZNF567 FUBP3 FBXL3 OTUD4 ZNF605 RABGAP1L ZNF33A REV1 PIK3C3 OGT ZNF189 TNPO1 NIPBL SIGLEC6 TADA1 LIMS4 PTPN12 TSTD2 ZBTB14 TWF1 MDM2 VIPAS39 ABCA5 ACBD3 SGPL1 CFAP126 NAXD SKIL GABRR2 RAD50 DNAJC27 VAMP4 KAT7 AZI2 DHX15 SF3B1 BMI1 OXR1 PEX12 ATP6V1A DNAJC3 SEPTIN7 TASOR ASXL2 RAB10 LRBA FHL1 ZNF776 MAP3K2 RBL1 DNAJB14 LINS1 TNKS2 LRPPRC ASF1A PP2D1 ZNF207 UBXN4 SLC41A2 DPY19L3 CXCL8 USF3 CEP85L BZW2 GID8 LARP4 UQCC1 GTF2A1 WAPL SERINC5 CCDC117 GOLGA3 C15orf62 ZBTB39 MSMP RNPC3 FGD4 DDX17 AKAP10 MSL2 FNTA RBM15 NCK1 COG2 CLIC4 KLHL11 ZBED5 ZNF789 KRIT1 SNX10 UBE2G2 PDPK1 NBPF3 FBXO30 TRAPPC10 NR2C2 ZNF879 PHACTR2 GCLC FANCE DICER1 ZKSCAN2 C5orf24 FBXW11 MSL3 EXOC1 KANSL1L CNOT9 LRRC37B USP8 SLC25A36 EIF2AK3 AFG3L2 RICTOR PIK3AP1 SNX13 RNF13 HCFC2 FRS2 SERINC1 WDR5B GATAD1 AFF4 MIGA1 ADAM10 SLC39A9 BCL2L11 MCTS2 ZNF79 SHPRH MOB3B WDFY3 CRCP SCML1 AP1AR CEP43 PURA ZBTB43 PLEKHF2 SMARCA1 JMY CMTR2 MAPK9 GAB1 NCKAP1 BRWD3 NPIPB8 NRDC ZRANB2 GMFB OSBP CAND1 VPS35 CNOT6 ZNF595 ABHD13 WDR91 C6orf120 NGLY1 TGFBR1 TENT4B VPS26A SMCHD1 ZNF33B PITPNB HTR1D SEC23IP ANKRA2 TMEM106B ZNF175 CUL1 NUP88 ICE2 SENP1 ZCCHC8 USP7 MBIP TSSK3 SRSF5 CDC50A GABPA USP53 ZXDA DIS3 ERLIN1 TRIM24 ASH1L CEP350 NMNAT2 HECTD1 RNF20 YIPF5 PYROXD1 ELF2 RABEP1 SNAPC3 MCL1 TSLIG2 ERN1 PLEKHA3 EEA1 CDC14A THOC1 HLCS ZNF615 DIMT1 ZNF664 CPNE3 GOLGA1 UHMK1 DYNLT3 MARVELD2 SFXN1 DUS4L-BCAP29 BBS4 CBLL1 MYO19 TRIM34 ZNF12 HIPK3 CNOT2 ST3GAL6 TBK1 FAM199X CHUK HNRNPK RNF111 CCNT2 RNASEH1 SACM1L HAPSTR1 VCPIP1 EXOC6B PABIR2 TCP11L2 ANKRD10 TRPV1 CHRAC1 KIDINS220 PAFAH1B1 AKAP9 RALGAPA1 GPBP1 BCAP29 DENND4C ASTE1 POU2F1 ARFGEF1 CDKN1A LGR4 VPS4B ZFR SON ZDHHC17 SLC35F5 RALGPS1 TUT7 ZNF121 UBQLN1 TRIM58 LURAP1 TAS2R5 UBE3C ARFGAP3 MTMR11 ELF1 SENP5 SGMS1 SLC38A2 NBPF11 TENT4A ATP2C2 BRAP BROX ZC3H11B STK36 PLAGL2 S100PBP ZNF260 FEM1B CEP44 GFPT1 MYBL1 ANKRD49 DLG1 MVB12B FZD7 LEPROT NKTR PRKCE PRKAA1 TCERG1 ALG9 ZNF586 HIVEP2 PRSS16 DCUN1D1 RORA NIPA1 GDA TRIM25 DEPDC5 RAB3GAP2 TYW1 CIPC TRIP12 IKZF2 GCC2 USP4 NUP155 CBFB PRKAG2 SYNRG KPNA1 EDA2R TOR1AIP2 HNRNPA3 UBE2J1 JMJD1C OSTM1 VPS13D BLTP1 CALM1 PPM1A TRIP11 HAUS6 POLR2B DDI2 NOLC1 DENND1A TMEM209 TOPBP1 VPS36 PHC3 TRIM52 MARCHF8 AMOTL1 INTS10 NF1 AKAP11 CTAGE8 ENOX2 FCHO2 ZNF721 TRIM44 RCOR3 WEE1 KCNE5 RRAGB GXYLT1 ZNF462 YES1 C5orf22 BAG4 PICALM METTL3 USP40 COPS2 INTS8 RAB14 LRP11 IRGQ SCAF11 LAMP2 FAM13B SPDYE5 INSIG1 HYCC2 RBMXL1 EML4 ZXDC DCP2 PGAM2 KRABD4 ZNF419 EIF4G2 MIOS IL1RAPL2 BMAL2 EPC1 ZNF354C MAP3K9 YBX3 SLC5A3 USP12 PRPF40A USP30 PPP4R3B ANKRD13B CDC23 CILK1 KCMF1 TAF4B SLC25A44 LCA5 RC3H2 CCDC174 LTF BNIP3L RANBP6 MYLK STAG1 PSME4 MARK3 CRY1 ARL1 MIMS1 MAK RAB28 RIOX2 RBM27 WDR37 PLEKHA5 ENTPD4 IL22RA2 SLC44A1 PERP ZNF84 HIVEP1 ZC3H11A CYB5R4 MTRF1 INO80D CENPP UBR1 RIC1 USP45 MAPKAPK3 ZFYVE16 FBXO34 CSNK2A2 NUDT13 TRIM66 SEPTIN10 ENOSF1 MIA3 HNRNPA2B1 LCOR UBR7 UBXN7 ITGAV DOCK11 KIF13A NEDD4 NDRG2 ZNF507 SS18 REV3L MTMR9 WASHC5 SLC25A51 HSPA13 SMAD2 USP1 CCR7 TOGARAM1 CBX7 ZDHHC20 ALPK3 FBXL17 ZNF302 ANGEL2 CNST CUL5 ZNF572 EXOC8 GP6 RASGRP1 EVI5 MKLN1 CTAGE9 PGBD2 ZFAND6 PTPN21 TRAPPC13 MTREX SPAG9 RXRB DCAF12 NMRK1 SORBS1 PKN2 SMG1 RBM12 ESRP2 NCBP1 ZNF471 ZC3H14 DYRK1A CCDC50 PAXBP1 KIF2A RB1CC1 CTDSPL2 STAM RCHY1 ACAP2 CDON TTC32 DELE1 NCOA2 FARP2 GATAD2B UBXN2B TNFAIP8 NT5C2 CHFR OR2A4 FUBP1 NECAP1 ZSCAN29 SHOC2 ZNF790 SGMS2 CNOT4 THAP9 ZBTB18 KLHL20 TMEM167B MATR3 NUP50 PIK3R4 FNIP1 HP1BP3 SLC30A9 SENP2 SOCS4 IKZF5 NADK2 SMAD4 ATM LONP2 INPP5F LHFPL5 SETD7 ZNF24 MCCC2 RAB2B LMBRD2 ATG2B SFMBT1 FERRY3 RAD52 DOP1A ATF2 CEP95 MARCHF7 CEP57L1 CHMP7 LSS TRIM13 ATF3 RBM39 MTMR1 UBR5 PRIMPOL SPTBN2 TRIM39 DRC8 SINHCAF SMC5 SNAP23 CHMP2B DHX40 PPP6C GOPC TTC21B KLLN CDK19 TNKS EFHC1 NUP153 UBXN2A HNRNPLL TRIM22 ZNF528 TLK1 ARID4B MFSD11 LEP SRSF10 GAN PPP2R1B PIK3C2A VPS41 CNOT6L FYRD1 ZNF805 MISFA PDLIM5 NCBP3 KLHDC10 TMOD1 TRMT5 GBE1 TAB2 IPPK UBE3A KDM7A ZDHHC21 MED13 FOXN2 TRAM2 KLHL9 PPP2R5E GNE APOOL CFAP97 DLAT MIB1 RGL4 RAD17 ACER2 USP6NL POLK UBE2W VPS37A LSMEM1 TOMM70 HUS1 TP53BP1 STX3 IPO9 MCMBP ZXDB PDZD8 USPL1 DPY19L4 MRPL19 GID4 IGIP GCM1 ZBED6 SP3 KCTD13 PIGA FBXL4 LIN7A ZNF345 RHOT1 PDS5A ERI1 NMD3 RASAL2 RWDD4 CTTNBP2NL ARK2N ZNF644 NARS1 PSTK DSC2 RAB39A LRCH1 TBL1XR1 EBLN2 SETX SUCO VTA1 IRF2 ZNF506 DESI2 CSNK1A1 CSDE1 UBE2D3 HEATR1 ZMYM5 RASEF BTBD19 BRWD1 INHBA AP4E1 ZDBF2 SLC37A1 YTHDF3 STRN3 NSUN2 SGCE ST7L CCNL1 ZNF891 MED28 PEX26 PLK3 NET1 TBX20 FBXO22 GIGYF2 ESYT2 PRDM10 CDC50B NBEAL1 ZSCAN25 ABI1 GRHL1 NDFIP1 ZNF662 GTF2H1 ACBD5 ZBTB24 ERCC4 EAF1 NFAT5 RAD21 PDZD2 C2CD2 OBI1 NAA16 MFAP3 SLC60A2 TMEM170A VPS13B ARPP19 RBM14 SLC30A6 ELK4 SNX19 DNAJC6 TM9SF2 MXD1 PLPP5 STARD5 CREB5 PIK3CA FNBP4 ZNF596 ZRANB3 PNISR ZBTB10 SAMD8 PCID2 EDEM1 WDFY1 TMF1 SYNJ1 CAPZA1 STON1 TMEM135 RPS6KB1 UEVLD ERICH6B GTF2I GPCPD1 ZNF7 TMED5 XPO4 ADGRL3 TIMM23B IRAK4 ZNF813 TRAPPC8 ERGIC2 NHLRC2 ATG12 ILDR2 N4BP2L2 MED23 PGBD4 CLDN7 ARFGEF2 AOX1 AGO3 SSBP2 SRSF1 ZNF224 COL28A1 PKNOX1 CEPT1 EPS15 POTEF FEM1C MYSM1 ZMYM1 NIPA2 NBPF12 MPIG6B SNIP1 RPAIN CWC22 CRH ZNF611 CCDC169-SOHLH2 NPAT SLC30A7 INTS6 ZFP1 OFD1 RBAK SFPQ PEX13 NSD3 BMPR2 FBXO38 BLOC1S5 ZNF816 USP37 CLPX ATF1 OGA LNPK ZBTB1 CATSPERB REEP3 CABLES1 NEMP1 ADNP2 HYCC1 RASSF8 STAG2 ZBTB38 SGPP1 RBM33 NCOA3 DRG2 POLI MBTD1 ACVR2B TRA2B PLEKHM3 ITPRID2 NEK11 COPB1 RFXAP NEK4 ZNF816-ZNF321P CIMAP3 SOCS6 PTPN11 ZNF322 ZNF561 ZNF850 EFCAB14 TMED7-TICAM2 API5 KLHL24 JAK2 ZNF791 CHAMP1 VIRMA ZNF701 FBXO28 ANKUB1 ZNF264 FAN1 THAP6 GNAI3 MINDY2 RNF146 GNG12 STRN ERCC6 IREB2 MAP2K4 ZBTB33 ATXN7 RRM2B NFIL3 RSBN1 PHF3

Column: Table1.xlsx-MEgreen-UBE2J2
Genes (1092): RIN3 NCEH1 OSMR SPDYE15 CUL3 FICD TOP1 CLDN1 PAAF1 MARCKS PIGH OPHN1 ATG9B MINDY1 ABCB7 RAB11FIP5 KLC2 TIGD7 DCPS GOLGA4 MAP7D3 U2AF1 EPB41L4B SULT2B1 UQCC6 DDX28 LIPA PLEKHO2 RNF39 STK17A SYNGR3 TRIM17 SEMA3B PSG1 EIF3A CCSER2 TMEM132A CASP3 POU2F3 GLRX IFNGR1 SENP3 ANKRD53 HSD11B2 DTNB SPRY4 NDUFA10 PIGO WDSUB1 SIAH1 POMK RDX ALPG C10orf90 ICOSLG RAD54L2 ANKDD1A PTPN1 MNMIP1 MICU3 HEXA ZDHHC24 TRMT2B UNC50 TXNRD1 MAGEA11 IWS1 STEAP4 KIF5B ADAM12 BTG2 CAPN6 LAD1 NSG1 CLIP1 HSFX3 GLDN ADIRF TBC1D1 TAPT1 SEMA4A SMAD6 ST3GAL4 FHDC1 AKTIP TRAK1 TRAF3IP2 TCTA RBMS1 TRMT9B SPTLC3 POPDC2 NOL8 GULP1 NOS3 STARD7 CLIC5 SLC2A11 SLC2A8 MUC20 CD59 ELF3 BSDC1 PLEKHF1 SMIM43 PAWR DDX59 ANKMY2 MAP4K3 PIP4P1 SH3KBP1 FAM53C FRZB AKAP19 ACER3 TTBK2 WTAP DAB2 NABP1 SELENOT CRYBG1 PSG11 HS3ST3B1 CNGA1 MAFK PDHX SERPINI1 ADCK2 LZTS3 XDH PRR5-ARHGAP8 RNF41 ARSD ZNF547 DUSP8 IQGAP2 KDSR MCUR1 SNORC TMX2 LYPD3 CA10 OGDH SRPK1 GJB7 XKR6 ENTPD1 MOCS3 SOWAHC ZNF468 CCDC9 ANO10 AVIL PCP4L1 CCDC33 CALHM3 CXXC5 STS SLC68A1 PLGLB2 PLEKHH1 LGMN AHCY FANCA RIPOR2 RAI14 TXK CLDN8 CFAP184 RGPD6 SPDYE13 RGPD3 TESK2 EIF4A3 DHPS SEC13 ZNF165 KCNC4 SELENOS RFESD UBQLN4 NR3C2 GRTP1 HACL2 PITPNA OGFOD2 TMEM80 KCTD1 ACRBP PGCKA1 VTI1B DYRK2 CRIP1 ESRRG DNAJB12 SRI PAFAH2 SLC16A13 FURIN MC1R SDHA MINDY3 EPS8L1 SYT7 SZRD1 KCNK5 SLC35F6 SPDYE14 SGTA NUB1 PPP2R2D H2BC26 RBM14-RBM4 CHURC1-FNTB GH1 TZMP1 MBTPS2 ASH2L TOX4 VRK3 ERVH48-1 ADGRG6 ERP44 PPP4R1 RNF170 GH2 B3GALT4 DLG3 AMMECR1 PPOX NIN H4C14 MTMR14 ACP2 SMARCE1 KRT23 STYK1 CDS1 PEX3 GPR68 GRAMD1B MARCHF4 ST7 H2BC6 POGLUT3 DNAJC21 DLX4 TAF7 HCRTR1 SYNC MFSD2A JHY OPRK1 NCAPH2 SLC30A2 NPAS2 CNNM2 ACO1 ATP6V1C2 H2BC4 LRIF1 PAK1 IFI30 RAE1 TBC1D10A USP27X NECTIN3 MASP2 TMEM87A NRBF2 ZNF554 ACTMAP P2RY6 ACSBG1 PPIL6 RGPD5 HDAC5 LAPTM4A CUL2 TRPV6 MAN1A2 ABHD11 H4C15 CCNH PRMT3 APPBP2 ANO2 CSGALNACT1 SLC39A8 LRSAM1 KDF1 ARL8A ATP10D AGPAT5 ABAT SH3BGRL2 KANSL2 CD200 TUFT1 VPS53 OSER1 KCNN4 GABARAPL1 MAOA CD55 ABCB8 SCNN1B GTF2IRD2 ZNF354B BCAT2 CLIP4 ZNF697 RHBDD2 THSD4 KLHL3 SEC24B GPRC5D PGM2 ERV3-1 USP9X CHSY1 TKT HMGXB4 PIM3 UBA2 DCAF11 ZNF256 KRT80 H2AC17 CWC25 AMFR TICAM2 PRKCH PLEKHB2 ATP1B3 CDYL2 ZDHHC1 ACOT1 H1-4 DHX32 DUOX1 ELOVL7 LHFPL2 PCTP RNF103 NFKBIA ACTR3C SIPA1L1 ANO3 SH3TC2 SLC7A5 SERPINB8 HIRIP3 DNAJB9 RHOBTB1 LGALS8 PLAA TLK2 ALG2 TMEM184B THAP5 MAGEA10 POLR3B ACOX3 GRAMD2B TBX3 ZNF143 AFF3 CASP4 NRCAM SEPTIN11 ZNF844 RNF114 ERVV-1 IKBKG ARTN COQ9 HSPA5 SPTLC1 PIAS4 ITPK1 MAN1C1 SVEP1 DEPP1 MED9 ULK4 FBXO42 FAM167A DAZAP2 PDK4 KIF17 GPR157 TRIM41 PLAC1 PIM1 PIP5K1A MOAP1 HSD3B1 CCDC69 PROM2 ABHD5 PLA2G12A JRK SLC15A1 SEC22B KCTD17 COQ10B LYPD5 SLC19A3 TMEM106A SERPINB2 GABPB2 TFRC H2BC12 AZIN1 PLAU CEBPG PSG2 PDE4DIP YTHDC1 LCP1 H1-2 MGAT1 TCF25 INTS15 PHLDB2 RAB36 CYB561A3 RAP2C MISO1 SMUG1 RBM4 PDLIM4 INO80B PDCD4 SH2D5 PSG5 ARHGEF37 LSM12 ZNF212 MCU KAT8 ING4 NIT1 STX11 SECISBP2L PPP1R3E RAB35 STAU1 FDX1 DEDD FAF1 HNRNPH3 RNF139 ST18 ZSCAN22 SLC26A11 WWC1 GLE1 LPCAT3 TMPRSS13 CHODL BORCS8-MEF2B HSPB8 APBB2 DHRS13 ZNF750 DNAJB1 FAM131A ZNF544 RABGGTA ATOSB PGAP6 CLCN2 SLC7A2 XKRX EZR H2AC7 TMEM33 HINFP ZNF784 SH3GLB2 MUC15 EGLN2 MTFR1L SUMF2 LARP1B PJA1 FBLN1 SESN3 RCN2 REEP4 NDUFS2 ZFP2 MOCOS ZFYVE27 RAD23B GRK5 NHSL3 MUL1 ZC2HC1C IMMT CDR2L LBX2 PEX19 UNKL ACVR1 MTM1 CPEB4 BNIPL PPFIA1 DEAF1 CRYBG2 TGM2 HYOU1 IST1 DNMT3A ZNF91 ATP6V1E1 HSD17B4 FAM135A CDH24 SLC22A5 UTP18 MEF2B ANXA6 SLC43A2 TMEM123 TRAF2 PPP1R3F C6orf136 FLVCR2 ARL4C RASA1 INSL4 SLC31A2 CDAN1 POMGNT1 CSE1L ARL5A PHYHIP GMPPB AFF1 PPP1R14C PLCXD2 SLTM NAT2 ETV5 LDHD TMEM168 ERVW-1 SRCIN1 PSG4 GATD1 FUT8 APOL1 PSG3 C1QTNF1 ISM1 LNPEP ITCH MEAK7 FBLN7 PSCA PISD TFPI CYREN GFPT2 DNAJA1 ZBTB22 TMEM254 KCTD3 ZNF394 SPDYE8 CLPB TMED4 ASAH1 GPC3 EXPH5 RBM23 PACSIN3 TFPI2 FEZ2 PPP1CB AUNIP MTA3 GRIP1 C1orf226 TLCD5 GTF2IRD2B NT5E ASB6 TLCD2 CHTOP HINT3 CYP19A1 PRKCZ HSDL1 SCAPER E2F8 MLH3 TIGD2 PLPP6 KALRN GRB7 STAT5B TMCO6 RMC1 NRF1 VAMP2 GLCCI1 NAPA BLACAT1 CFB ARMC5 TRIM45 SLC3A2 RGPD4 H4C9 ALDH16A1 PLEKHA6 SPDYE11 EFS MAP1LC3B GLUL STIP1 GOLGA5 CAST H4C8 PTEN CRIP2 SWT1 ETFDH ST3GAL1 ITPKC CISH MCM9 IARS2 FAM171B GDPD1 SAV1 TMEM108 ZNF513 USP42 ESR2 NEB KIAA0040 KAZN FNDC3A ODAD4 WDR59 FAM3A NECAB3 HLF MYBPH NCCRP1 AHCYL1 ERVV-2 CCDC17 ZNF766 ABCF2-H2BK1 STK26 CALHM2 RIPK2 TIFA PSPC1 MEAF6 GMEB1 IFRD1 MREG SLC7A4 SLC10A6 ZNF606 ARHGAP42 POLR3E KLHL31 VDR PELI1 MOSPD1 PWWP3B GPR61 SERTAD3 CLCNKB MAP3K4 PEX14 PRPF6 SHC1 ZNF461 KPNB1 EIF2B2 UBOX5 OSBPL11 TMX4 GOSR1 H4C5 TMEM229B SMC1A RELL2 DUSP16 ZBED8 HRH1 ZNRF1 BUD13 PMS2 CYTH3 DPEP2 PRR5 AP2M1 SLC39A6 SLC16A4 IDH3A NOL12 CYTH2 ELMO1 ZNF226 MYO9A PXDC1 SGK2 RAB6B ATP2A1 STEEP1 CSH2 PSG8 TOP3A SLC7A8 NDUFS1 LIMCH1 PGAP3 MMD METTL25B SYT12 DHX9 CDKN2AIP NHERF1 DACT2 SMU1 LRP8 FAM13A BAZ2B APPL2 SSRP1 MED12L EML2 GRK2 SEMA7A CCDC66 SRP68 AKR1B15 SDC1 CSF3R STARD13 SLC19A2 ETF1 CATIP RDH11 H2BC5 THOP1 VWA5A FBXO8 PPM1D BRD10 RANBP9 REXO2 TENT5A KDM6A TGFBR3 NHSL1 DPH7 VSIR RYBP ALOXE3 ENDOU SLC26A7 LRIG3 ZNF136 NAB2 TNNT2 BORCS5 KLHL8 STK40 PIP5K1B RGPD8 SEPTIN6 CCDC126 CHCHD4 GDI1 SMG9 STK3 ZNF200 FAM13C TAX1BP1 CAP2 BPGM SLC20A1 PM20D2 HSPA9 NVL GOSR2 RNF145 SH2D7 GPT2 NECTIN1 APMAP OVOL1 ADHFE1 C4orf36 TCHH CITED4 B3GNT5 TINCR FAM234B CBR1 RAB15 RBBP6 MAP7 S1PR3 H2AC6 TREML2 C2orf68 BCR MTMR10 CDO1 UAP1 CLN8 BCKDHA YWHAZ STX1B SCML2 AP4S1 PEX5 KLHL5 FBN2 TAB3 GABBR2 PHF23 DDX27 DYSF ACADVL KIF22 ZNF140 MYLIP PSG9 CREBL2 PPARD HSFX4 ALAS1 EPHB6 BTBD3 SUSD2 MALSU1 MCFD2 TUBG1 SLC5A6 RAP1GAP TUBAL3 TC2N RSF1 THAP11 PLA2G6 TACC2 NAALADL2 KLRD1 ZMPSTE24 CANT1 ARMH4 UFD1 PSG6 KYNU EIF2B4 ABCG2 EEF1D STON2 TDG PSMD2 ASPG H2AC21 PGF TNFAIP1 PTPRJ SLC35A5 DIABLO UCK2 ARHGAP8 SPG21 AATF TTC7B TLR5 RSKR WDR82 ANO1 RELL1 PPP1R8 C9 CYRIA CYP11A1 RRAS2 COG7 NAIF1 RER1 MLLT1 SLC49A4 ARHGAP26 SPDYE9 PDHA1 BEX4 DYNLT2 KIFC3 CLDN3 HEXIM2 HS3ST3A1 LRRC42 VSIG2 MB21D2 GPN2 CATSPER2 PLGLB1 CD274 FNTB ABTB2 SETD4 ZRANB1 DUSP3 CYB561 ZNF691 TULP1 H3C12 ARSI TLCD1 AIRIM PALM3 CDK5R1 EPB41L1 HEXIM1 ZNF274 ZGPAT BCL2 PDLIM2 H2BC21 LRRFIP2 RHOBTB3 GABPB1 HSPB7 DDX3X RSU1 IQANK1 EFCAB13 SERINC4 C20orf144 PPP1R15B E2F6 DCAF1 UBE2B PLCXD1 LNX1 DEPDC1B LIMK2 FGD3 MISP3 TAPBPL SRPK3 APBA3 ITGB3 ZNF467 ACYP1 GPNMB RAB3B TMEM140 TADA2B OLAH NIPAL1 KISS1 ELL2 LGALS14 PKIG INTS14 RBM22 CEMIP2 GLYCTK FYTTD1 EMP2 RNF149 RPS6KA6 BCL2L13 WDR13 ERVK3-1 ADPRH SNX8 C16orf54 AHR FAM156B ARFIP2 TRIM40 SCARB2 DOLK CGA H2AC11 CPPED1 YTHDF2 ZNF14 KDM5C SOS2 POF1B ARID5B NUBP1 PCDH1 HOPX SLC35F2 TRAPPC9 PHYHIPL ANK3 HFE CEP68 RNF11 SIGMAR1 SYNGR1 H3C4 STT3B IGDCC4 CSH1 SLC25A34 CCDC71 P4HTM PAK3 FIP1L1 NEK7 YJU2 CCDC169 CBY2 NFE2L2 MAPK13 ALPP OGFOD3 PNN FAM47E AAK1 SMIM29 TVP23A USP46 OVGP1 SPART PALS1 SMPD2 MRPL49 CEBPA RANGAP1 ENSA ZFAT SERPINB10 LYSMD1 GNGT1 GREM2 BET1 USP25 STX12 VEZT SPIRE2 CSTF1 DYNC1LI1 ACP3 TMEM9B LY6G6C H2BC8 DHX29 STAT5A SMAD7 DOLPP1 ALOX12 ECM1 EVPL PAQR6 HSP90B1 MS4A4A ERLEC1 FBXO36 PANK4 SCIN CRACD PPP2CA NAGK GAL3ST4 ZNF880 NCMAP PFDN6 DCP1A SLC6A9 RSRC2 ZNF329 SLC10A1 UBE2A MBD4 TRA2A PGRMC2
